Gene lists read by software from the paper's tables and supplementary files (Rummagene). Names were converted to human gene symbols, whatever the organism studied; row order is not kept.

Genes (14): ANKS1B, CCND1, GRID1, HMCN1, L3MBTL3, PPARGC1A, PRKCE, PSD3, RBMS1, RET, SLC1A2, SLITRK3, SULF1, TP53INP1
Column: mmr-17-06-7636.nxml--Genes
Caption: constructed (Fig. 4). Furthermore, the hub genes with the highest degrees were screened for (**Table V**)  Top 14 genes with higher degrees in the microRNA target regulatory networkTP53INP1SLC1A2PPARGC1ASLITRK3L3MBTL3RETCCND1RBMS1GRID1PSD3PRKCEANKS1BSULF1HMCN1

Paper: PMC5983955
